Gene lists read by software from the paper's tables and supplementary files (Rummagene). Names were converted to human gene symbols, whatever the organism studied; row order is not kept.

Genes (27): ACAT1, ARL1, ASPH, CCT6A, CFL1, DARS1, EGFR, GALK1, GRN, HADHA, KTN1, MARS1, NUMA1, NUP93, PARK7, PGK1, PLS3, PPP1CA, PRDX1, PSME3, PYCR1, SLC1A5, SLC2A1, TLN1, UBA1, XRCC5, YBX3
Column: 12964_2024_1678_MOESM1_ESM.pdf-6-Unnamed_0

Paper: PMC11145837
